Paper: PMC12062366
Gene lists read by software from the paper's tables and supplementary files (Rummagene). Names were converted to human gene symbols, whatever the organism studied; row order is not kept.

Column: 41419_2025_7698_MOESM2_ESM.xlsx-Sheet1-RPL8
Genes (270): ABCC1, ACO1, ACSF2, ACSL1, ACSL3, ACSL4, ACSL5, ACSL6, ACVR1B, AGPAT3, AIFM2, AKR1C1, AKR1C2, AKR1C3, ALB, ALOX12, ALOX12B, ALOX15, ALOX15B, ALOX5, ALOXE3, ANGPTL7, ANO6, ARRDC3, ASNS, ATF3, ATF4, ATG13, ATG16L1, ATG3, ATG4D, ATG5, ATG7, ATM, ATP5MC3, ATP6V1G2, AURKA, BACH1, BAP1, BECN1, BID, BMAL1, BNIP3, BRD4, CA9, CAPG, CARS1, CASP8, CAV1, CBS, CD44, CDKN1A, CDKN2A, CDO1, CEBPG, CFTR, CHAC1, CHMP5, CHMP6, CISD1, CISD2, CP, CS, CXCL2, CYBB, DDIT3, DDIT4, DNAJB6, DPP4, DRD4, DRD5, DUOX1, DUOX2, DUSP1, EGFR, EGLN1, EGLN2, EIF2AK4, EIF2S1, ELAVL1, EMC2, ENPP2, EPAS1, FADS2, FANCD2, FBXW7, FH, FLT3, FTH1, FTL, FTMT, G3BP1, G6PD, GABARAPL1, GABARAPL2, GABPB1, GCH1, GCLC, GCLM, GDF15, GLS2, GOT1, GPT2, GPX2, GPX4, GSS, GUCY1A1, HAMP, HAVCR1, HBA1, HELLS, HERPUD1, HIC1, HIF1A, HILPDA, HMGB1, HMOX1, HNF4A, HRAS, HSD17B11, HSF1, HSPA5, HSPB1, IDH1, IFNG, IL33, IL6, IREB2, ISCU, ITGA6, JDP2, JUN, KEAP1, KLHL24, KRAS, LAMP2, LONP1, LPCAT3, LPIN1, LURAP1L, MAFG, MAP1LC3A, MAP1LC3B, MAP1LC3B2, MAP1LC3C, MAP3K5, MAPK1, MAPK14, MAPK3, MAPK8, MAPK9, MDM2, MIF, MIOX, MT1G, MT3, MTDH, MTOR, MUC1, MYB, MYC, NCF2, NCOA4, NEDD4, NF2, NFE2L2, NFS1, NGB, NNMT, NOS2, NOX1, NOX3, NOX4, NOX5, NQO1, NRAS, OTUB1, OXSR1, PANX1, PCBP1, PCBP2, PCK2, PEBP1, PGD, PHKG2, PIK3CA, PLIN2, PLIN4, PML, PRC1, PRDX1, PRDX6, PRKAA1, PRKAA2, PRNP, PROM2, PSAT1, PTGS2, RB1, RELA, RGS4, RIPK1, RRM2, SAT1, SAT2, SCD, SCP2, SELENOS, SESN2, SETD1B, SIRT1, SLC11A2, SLC1A4, SLC1A5, SLC2A1, SLC2A12, SLC2A14, SLC2A3, SLC2A6, SLC2A8, SLC38A1, SLC39A14, SLC39A8, SLC3A2, SLC40A1, SLC7A11, SLC7A5, SNX4, SOCS1, SP1, SQSTM1, SRC, SRXN1, STAT3, STEAP3, STMN1, TF, TFAP2C, TFR2, TFRC, TGFBR1, TIGAR, TLR4, TMBIM4, TNFAIP3, TP53, TP63, TRIB3, TSC22D3, TUBE1, TXNIP, TXNRD1, UBC, ULK1, ULK2, VDAC1, VDAC2, VDAC3, VEGFA, VLDLR, WIPI1, WIPI2, XBP1, YAP1, YWHAE, YY1AP1, ZEB1, ZFP36, ZFP69B, ZNF419
